Paper: PMC11041853
Source: Rummagene, which extracts columns of genes from supplementary tables. Genes are given as human symbols even where the study used another organism, and not in the table's order.

Column: hie_glp_suppl_final_revision_acceptedchanges_cwae029.pdf-19-Unnamed_0
Genes (15): POFUT4 FUT3 NEU4 FUT4 FUT6 FUT8 NEU1 FUT2 NEU3 FUT5 NEU2 POFUT3 FUT9 FUT7 FUT1
